Gene lists read by software from the paper's tables and supplementary files (Rummagene). Names were converted to human gene symbols, whatever the organism studied; row order is not kept.

Genes (351): OPRK1 WWC1 TRAPPC6A CNGB3 FBXO34 SESN1 ZNF512 MEIS3 TP53INP1 ZNF704 RRP1 RNF180 MAD2L1BP MARK1 SNX30 ZBTB10 CCDC47 WNK3 ZNF217 KCTD8 IKZF2 DYDC2 ANKS1A ZNF106 SLC25A25 GAPVD1 RIMS1 MYT1L IL21R CASKIN1 HIVEP3 CNTNAP2 DMXL2 TLE4 NF2 CTCF TUBA8 DRP2 AFF2 ARL6IP1 SV2A ATP2B2 MGMT SLC35F1 DMRT3 BEND3 KY USP22 PTPRT CAMK1D TMEM254 CTNND2 CLMN GATA3 CHERP HMGB3 SEMA4C TCF4 CLTC GCAT MAP1B PPIL2 PNPO RTF1 UNC119 TMEM178B CDH12 TIMCC SP6 FAM131B TEAD1 DIPK1A CDHR3 FAM167A MYPN BCAS3 TBC1D25 DPY19L3 CALM3 CHD7 NPTX2 SERINC1 NPTN ZMAT3 KCTD5 PLEKHJ1 OGT PRTG GNB4 ABI3 SNX8 PAX5 MTF1 KIAA0232 CENPU MOB1B ZC3H18 LRRC58 ITPRIP GAGE1 GABBR2 HERC6 SAMD4A NR6A1 PDGFRA BRI3 SEC14L3 ASPH MRPL43 CDYL AKIRIN1 TRAF7 MAP3K19 PEA15 NCALD FRMD5 GGCX CYBC1 XKR6 SEC31B STAT5A BRAP TRIM68 CHID1 HSPA1L ADAMTSL3 DKK1 KMT2D CAV2 PSAPL1 COL19A1 ARL4C ZFP36 USP9X PLBD2 HDAC9 TMEM121B YBX1 MRPS16 FBXO46 SOX11 CAPN15 RIMKLA HS6ST1 FAM135A EMSY APTX FAM114A2 SLC17A2 PKD1L2 ASPNAT ADRB2 TCF7L2 ZNF324 KIAA1549L ADAMTS14 KATNAL1 DYNLL2 INO80D PRPF38B DAB2IP HSPH1 AKAP13 HABP2 PUS10 AK5 PSME1 SALL3 NATD1 MYADML2 PDPK1 PKM GCHFR STRADB APC AP1B1 GPSM3 PARN DTX4 PSMG4 PIK3C2B RAB11A MOB3B TWIST2 TSC22D2 ARID1B IL18R1 HMGB1 CAMK2A CFAP70 PARP16 SELENOS ZNF652 CIRBP KBTBD8 NASP SMIM10L1 DCUN1D4 GPR155 KMT5B CTR9 SMARCA1 MAP3K9 PPM1K B3GALT5 USP46 ALG10 BID IL11 NFAT5 LATS2 TARDBP MIGA2 KIAA0319L SF3B3 TMCO4 DEDD LIMK2 TMX2 SPOCK2 AARS2 STX3 SAP30BP VSX2 AKAP11 MEIS2 FZD3 NHS C11orf58 WDR45B NUDT15 MAP4K3 CAVIN2 SLC6A15 SPEN PXK S100G ARPC4 ETV6 ZNF709 DCAF7 TSLIG3A AP1AR ANLN HIPK3 ARMC5 PIWIL4 RIMS3 STX6 TRIP12 RIMS4 AMOTL2 TMEM170B CACFD1 WTAP RHOT1 NXPH1 WDTC1 TPGS2 ARK2C NECAP1 SUPT5H FAM117B DIO1 RBM12 KANSL3 PLXNA1 PLPPR4 ACLY PKNOX2 SELENOT MYO18A PPP1R3D CHKA PCLO UBN1 GAB1 ZNF792 RPS6KA4 PKD1 EFR3B PPP2R5D WIPI1 FZD4 GPC6 SLC35A3 GPR161 ZEB2 FBXO25 FBXL16 SIX1 MYD88 CDK5R1 SYT2 EPHA4 SAA2-SAA4 ZRANB1 EFCAB14 UBE2H CSNK1D BTG2 TSEN34 GRIN2B ARID5B GRAMD1B FAM168B ZBTB8B NPC1 ZBTB42 PAPLN FAM53C SLC1A2 ATXN7L3 ZFC3H1 SPIB RGS8 RBM20 VGF DAZAP2 LASP1 KLF8 FOSL2 APOBEC2 MTMR4 NTRK2 LRRC61 FSBP KIF21A GALNT1 PADI1 RREB1 STC1 PRX ZFAND6 CBX1 EFNA3 IRF2BP2 SLC25A53 DYRK1A SLC15A1 WARS2 SLITRK6 HTT MINDY2 GARRE1 GPR107 FBXO41 KLK10 RAB14 KIF1A CLOCK
Column: media-9.xlsx-GENE_all-Unnamed_93
Caption: the total 64 miRNAs identified, 50 had targets commonly predicted by all three software (**Supplementary Table 7**)

Genes (440): RGL1 TRPM4 USP42 MYLK4 HACD4 FGF1 TMEM182 NCEH1 PGBD5 PRSS23 DEFA5 HYLS1 ARHGAP35 ZNF583 PLPP7 TAC3 KCNC4 ANKRD34B PRR5L CDC14B DCX DHX36 EPCIP ARHGAP19 PRR23A HDAC9 RAB5B KCNJ6 INPP4A IKZF1 USP5 SUPT16H DGKE ZNF236 SFXN1 FRYL ANKUB1 JAM3 HDGFL3 CHST15 TXNL4B LETMD1 KCNK3 AMOTL1 RLN3 CTSC BNC2 OSGEP POC1B ABI2 PAM STX12 NEB PTCHD1 CDKL5 DOCK4 DSTYK GLG1 EFNA5 UGGT1 MOBP SCUBE3 GPX3 SLC9D1 BSPRY PHACTR1 FGGY AGO1 QKI ALPK1 LYRM4 PRKAB2 BTD CYP3A5 TLL1 CASC3 PDE4D ZNF460 ACSM6 DCAF5 OPRM1 DGKK WDR31 CPAP PTAR1 REXO5 EFHC1 ASXL3 UTP6 DOCK7 OR2J2 LRFN1 JRK HMBS RBPJ NUP85 MMP16 PLCG1 NAB1 ZNF395 ABCB11 MGAT5 TSPAN14 ZYG11B ATCAY SLC39A9 HRH1 WFDC2 ALG10B HEG1 KCNK6 SPIN3 HMGA2 EIF4EBP2 TNFRSF9 PPP1R3E INA SELPLG MDFIC2 RAB2A NPAP1 FLT1 LPCAT3 MFSD8 SAMD11 EIF4E2 IL20RA SLC27A5 KBTBD8 IQSEC2 VEPH1 ZNF365 ANKS1B LARP7 PPP1R3B EVX2 TFCP2L1 RAB2B PLEKHG3 OR56A1 TTF2 BID NIPA1 PARP11 PAK2 GNAQ ARHGEF4 GLRX2 APPBP2 RNF168 TRIM32 PLXDC2 SV2C NKAP BICD1 MKS1 ZC3H13 UGT3A2 KLHL24 NAP1L2 CFAP298-TCP10L TAB1 FAM161B C14orf132 PARP9 SMARCA2 KAT6A NTRK3 SLC39A10 TXK RBMS3 CCDC97 RMI2 ARC SPEN MSANTD7 RAD51 MARCHF6 PTRHD1 CHRFAM7A FSTL4 SYNJ2BP-COX16 LYPD6 SYNJ2BP RASGRP4 NPAS2 ROPN1B COL4A2 ASNS FRY CACNA1E TOX4 STX6 KPNA4 ITGBL1 HPCAL4 CMSS1 CLCN5 DPY19L2 FAM237B SNX27 CNTROB MPZL3 DENND11 ANKRD33B PCNX4 ACOT9 ATP2B1 EIF2AK3 APCDD1 PNPO DAZL RBM39 TOR1AIP1 SMIM17 ATPAF1 REEP3 DZIP1 TOR1AIP2 SCNN1A PCDH9 PARP14 C17orf75 GLP1R ZNF649 NR3C2 TOMM40L SLCO2A1 SPIN4 FMN1 BRD10 ZCCHC2 YTHDF2 SPRY4 KNG1 SOS2 PGLYRP2 PDPK1 ATP8B1 MIEN1 TSC22D1 ENOX2 ATP7A C1QTNF7 SLC4A10 POLR2M EXTL1 CFAP97 SLC13A5 ST7 PIP4P2 TAGAP H2BC15 EPHA4 CTDSPL2 ATXN7 FHL2 MTA2 ST8SIA4 EN2 MS4A2 FSD2 UBE4A CNTN4 FRMD3 ZNF451 VWC2 ARMC6 KIZ RGPD8 ESRRB FAM9C OR52K1 CHD2 WDPCP RNF125 LETM2 USP33 RWDD2A SMAD9 ITPR3 VAPB SRSF1 FMO5 SHPRH FNTB OSBP GAS7 SNIP1 SNX1 SMG1 PSMD12 ARHGEF9 CCAR2 COBL CHRNA7 PTEN SEMA3A FAM169A KCNMA1 ABCG1 SAR1B AGPAT4 NEUROD1 KIF6 PLD2 CDH23 AFF3 B3GNT9 TXLNG BORCS5 CALM1 ATG7 TAMM41 OR10Z1 WNT7B AP3M1 RAB22A RAB13 ATG2A FAM133A OARD1 RHBDL3 ZC3H6 TBCE PTPN3 PRELP SLC26A7 RBM23 TNFAIP1 PIN4 MRPL19 LAMTOR1 LARGE1 CPSF2 ROPN1 STS ADCY9 KRABD5 ZNF286A PCSK6 PPM1L DOK6 ONECUT2 YIPF1 RBMS2 CELF2 RAD18 PCBP2 PAPOLA PIAS2 SMAD7 DGKI RAB14 MECP2 AREL1 PIK3R2 RHOH TRIL MGAT3 CXCL6 EGR3 SPIRE1 APTX ATP7B TMEM260 SRPK2 CNPY2 GRWD1 RAP1GAP2 HSDL2 KANK2 TMEM165 SH3YL1 RNF11 ZBTB37 ADAMTS12 RRP15 BRD4 CENATAC ROCK1 KIN PLCXD3 SLC19A2 GSTA4 POGLUT1 AFG1L PRKACB ITCH LCORL NSD3 CACNA1I OR2C3 EIF4E GRB10 SEMA4A KLRD1 FXN RGPD6 ZNF764 CNTN5 CLCN4 RGPD5 KCNQ1 ZNF280B ZNF550 SYNPO CNOT6L EXOC5 MSI2 NXPE3 HSD17B3 NKD1 PDCD1 VPS39 SCGB1D2 NAV1 ADGRF3 STMN3 WDFY2 SEPTIN7 GORAB ZNF470 TSPYL1 SDC1 ZDHHC3 ACHE SLC9A5 SLC60A2 HELZ CCL18 ADPGK CUBN SPINT2 ASXL2 SLC1A6 APLNR BAG2 FAM161A OCLN
Column: media-9.xlsx-GENE_all-Ov_miRNA_EV_32
Caption: the total 64 miRNAs identified, 50 had targets commonly predicted by all three software (**Supplementary Table 7**)

Genes (1529): KLF7 CYP4X1 TSPAN14 GFPT1 ZNF500 PTPN11 UBA6 HDX MIER3 TMED7 SALL1 NOL4 VPS35 UBE4A XKR4 DCAF17 NDFIP2 MCU ZNF286A ZNF585B SEPTIN3 GPRC5A NTAN1 USP31 GPATCH2L WIPF2 CLASP1 PRRG1 CD84 BGN QKI RPS6KA6 SACK1F CAMK4 KCTD1 PSD3 VPS4B VANGL1 KCNMB3 CKAP4 TP53BP1 PRP4K FAM90A1 ROCK1 TMEM154 MCCC1 ZDHHC9 KIF6 SLC12A6 EID2 EGR3 IMPACT AMMECR1 CNTNAP2 SLC22A23 EPHA7 MFSD1 MSI2 TMED3 CMTM4 XPNPEP3 ENDOV TBX5 RXFP1 HELZ ZC3H6 NCAM1 ATXN3L HACD4 BCL2L13 KIF5A CNTNAP3B ABCA5 USP44 AZIN1 MBNL1 IL6ST DIXDC1 ACVR1B ARHGAP19 RALA ZBTB43 PLAAT4 PHC3 FGF10 GBE1 FAM193A SRPX2 CA5B MAT2B SFT2D2 MRO TRIM67 KLF3 RAD51C RAPGEF4 NEUROG2 CELSR1 GFM1 FZD4 TRIO TBC1D15 SLFN5 CSMD3 BAMBI SH2D1A BPNT2 SYT14 STX7 PDLIM3 PAPOLA CDKN1A RBMS3 SMARCC1 RABGAP1L LDOC1 TRIL ZBTB44 NOVA1 REV3L EXOC2 HAUS5 CUL2 SLFN11 DCLRE1C FAM181B AASDHPPT AFP SETX KIF13B SERPINB9 SLC24A4 SH2D4B NQO2 SLCO5A1 CDON SIGLEC8 SNTB2 SNAPC2 RUFY2 FLRT2 DCX TTC7B PAQR3 NELL2 PPIC KMT2A POU2F1 AGAP1 ZBTB7A CNBD1 DOCK3 SRGAP2 PRLHR DHODH MS4A8 BEST3 ENTHD1 RCN2 RSPH1 ZNF544 AURKC LXN NNT LRMDA PITPNA LATS2 PDE4B HDAC9 TRANK1 SP3 RTTN RGMA FBXO21 TMEM35A MAPRE1 PATJ SHOC2 DAB1 ZNF26 MDN1 STMN2 COPB1 HACE1 ADAM7 OPHN1 NPEPPS ABCC1 SYNPO2 ZBTB10 FILIP1L GRM7 PCYT1A CCDC82 KCNMB2 LRRTM2 CEP97 STK38 OR2C3 GALNT7 PCNX4 HDGFL3 PDE5A HOXA3 DLX6 KLHL24 BICD1 PABIR2 KMT2C C6orf62 CHIC2 SKA2 C1D PYROXD1 MAMDC2 CNOT6L CREBL2 PEX5L ZBTB21 RAP1B RHOT1 KAT7 LMAN1 NRXN3 AGO3 ZNF365 GALNT3 CCL28 SESN3 RC3H2 ZDHHC15 SH3TC2 POU4F2 MFSD8 HAS2 XK FLT1 AGTR2 SRP19 MLH3 GALNT1 MAPKAP1 MIER1 POLR2L FOXO1 HYCC1 KPNA1 CLVS2 ERCC1 AFG2A MTMR4 FHL5 GPR180 COX15 IRF2BP2 PDE7B SLC15A5 ETNK1 TDP1 REPS1 CTSC ERO1A GUF1 NTRK2 PRR23C KIT RCN1 ZNF667 IMPG1 TM9SF2 CNOT6 PRDM6 MXI1 CCSER2 EDNRA CCDC39 EXOSC6 PI15 ILDR2 FKTN PSMB3 ESRRG TRIQK ERP44 CTH ZNF572 TAC3 TMTC3 HELLS TRRAP PPIP5K2 FRG1 SCGB1D4 PGRMC2 BAZ1A FGF13 PGAP1 RASSF10 ELMO2 PARP8 SMYD1 LNPEP DYRK1A SHPRH USP49 TYW2 MDM4 STEAP2 MUC15 KLHL34 CNTN4 ACTR10 HNRNPA2B1 NF1 SDHC MMP7 CPSF6 INTS6 FKBP14 KLHL2 XKR6 PLBD1 SDCBP RNF168 RAB2B CD99 MYO1E USP8 UBASH3B STEAP4 RIPOR1 CBX5 ZNF681 FKBP7 KCNJ6 SMIM10L1 FGF5 RBM23 EEA1 ZWILCH PCDHGA2 SSBP2 PRSS16 BTBD1 SAMD8 TBC1D31 AFF4 EXOC5 ACER2 HDIP1 MPZL2 PMS1 TBC1D32 KYNU BCAP29 KCNT2 RANBP1 ANKRD26 LRIT2 ZNF264 SMG1 PABPC4L CXCL12 MBNL2 L3MBTL3 SBNO1 WWC2 SLC38A11 TOX4 ARHGAP20 EGFR KMT2E TBC1D12 RANBP17 SCUBE3 MATR3 UBE2R2 SNTB1 TSPYL6 VEPH1 KCNJ1 CLGN PCF11 LETM2 ZC3H11D GPR63 SPATA17 GANC SRRM1 TMEM263 NUTM2D DAZ4 MEF2D HPS1 SNIP1 ARHGAP1 C5orf15 TMEM106B GNB4 TRMT10A ACVR2B PABPN1 DDX43 PCDHB16 PGPEP1 F13A1 SLC30A9 OTUD3 TMEM126B PTPRB ZNF692 ABLIM1 KDM3B RNF138 G3BP1 CPNE3 MTDH KIAA1549 LRRC27 PYGO1 FAT1 RNF150 SHTN1 RUNX1 AKAP9 XPR1 UNC5D OLA1 PLA2R1 PRPF40A MYOCD PPP3R2 SCP2 CADM2 GPCPD1 CLK4 CSRP3 OCLN SIRT1 ADCY9 GUCY1A2 ADAM10 TTLL7 RSF1 SRCIN1 DAZ1 NR3C2 BMPR2 SPCS1 RBMXL3 SLC22A5 DAW1 USP6NL DNAH9 NUP43 LANCL3 ZNF844 ASB15 PAXIP1 CLDN1 TIAL1 PSMB11 HP1BP3 DMRT2 METTL14 MPDZ ZNF148 ARRDC4 FUT9 ADAMTSL1 SLCO4C1 TENM1 KLF12 KIAA2013 ZFP90 SPRY3 PTCD2 REXO5 TRPS1 ATP9A COL4A3 WDR48 PCSK1 ZNF655 ETV3 RAET1L FAM204A ST8SIA1 PDK1 SENP6 RAB27B SPX PRLR CXCL6 ZNF451 INO80C SLC35D3 OTX1 TES CREB3L2 MSRB3 PLAG1 SAMD5 LRATD1 AIFM1 CPSF2 TTC9 FOXN2 TMEM260 LZIC EPN2 RNF115 LHFPL2 PGBD5 NYAP2 PTEN CHMP1B CIRSR TRPC1 PPP1R15B SLC39A12 HYCC2 MRE11 PPEF1 ADGRL3 SERPINE2 SPICE1 UBXN7 GNAI3 GRAMD1C TRIM44 SYT10 ARL5B TRIM36 P2RY14 FAM135B PBX1 JPT2 GJB2 AKAP19 TCF20 GNPDA2 TIPARP NEUROD1 PSMF1 CYTL1 ANTXR1 RCBTB1 SERPINB7 ELAVL4 MSL1 KIF21B CRB3 RHOH FRG2B PRKACB MR1 RPS6KA5 REPS2 HMGA2 CACNB4 CTTNBP2NL FRMD6 BRWD3 TRIM71 REEP3 TRIM37 HIF1AN TNFSF8 FRG2 PRRG3 MGAT4C GNAQ EMB LPIN2 CCSER1 PLAAT3 SNX12 MACROD2 PAK2 CEP350 RNF11 TMEM50A CCDC93 CCDC112 NAALADL2 GPATCH2 TXLNG ENOX2 SOWAHA M6PR SLC1A6 PELO NLGN3 HEMK1 ADAMTS12 MARVELD2 MAS1 SEC23IP NRDE2 ZNF260 STXBP4 PRR5L SEPTIN7 STAMBP FEM1B CNKSR3 RIC1 ARHGAP31 GEMIN5 PHF12 AFF3 ZNF738 PFN2 TSPAN7 HCN1 OTUD6B CCNB1IP1 ZNF322 WNK3 ZBTB37 APELA CLINT1 ANAPC13 FAM114A2 CEP63 BACH1 THSD7A SPON1 NHS LANCL2 TNFRSF11A NTRK3 SEMA3A COPS8 MITF ATXN1L KCMF1 CHST9 DESI2 RAB6A SCRN1 SUPT20H RINT1 RWDD2A PMPCB SETDB2 ZNF382 KRTAP3-3 MS4A10 HMBS ZNF548 MIXL1 SNAP25 GRIA1 DACH2 SLC4A4 GLYATL2 SLC17A4 TGFBR1 PCDHA6 LANCL1 MEP1A TENT4B MCF2 PTPN4 CD53 THRB CCDC34 KLHL8 DNAJC21 ZNF236 CREB5 SLC25A40 RAB30 SCAMP1 DYNLL2 TEX9 NLGN4Y KCNJ15 ODAD2 CDKL5 KRT24 ZNF704 BBX ZNF141 GABRB2 RAP2C TBC1D9 ZNF391 SSX2IP GRB10 ASAP1 RSPO4 AKAP13 NOTCH2 ONECUT2 RC3H1 TM4SF4 PPP1R12B OPCML RNF141 PAIP2B IZUMO3 PCDH8 CAMSAP2 CXXC4 AQP4 GLG1 IRAK1BP1 MOBP DENND5A LSAMP KRR1 NKAP ZBTB8A PHKA1 SLC4A7 ADAM22 RAB9B PCDH9 ULBP2 TUT7 NAA15 CAND1 EEF1AKMT3 ZNF708 PYHIN1 PRKAB2 RAB2A MOB1A MCMDC2 AP1S2 PABIR3 PHOX2B WWTR1 CHODL SEC22B TMEM170B LIN7A H3-3B COA7 ZGRF1 PRKAA2 ASXL3 MINDY2 BARD1 ABHD13 SSBP3 DTNA RGPD2 BCL11B IFT81 LRRC4 NAB1 CDC42EP3 TSHZ2 APLNR RIMOC1 PTPN3 HSPA12A TRAM1 MPZL3 NHSL2 ZNF525 ATXN1 PROX1 CCL16 VCPIP1 UBL3 NIPA1 RBMXL2 NUP160 USP15 GORAB SPRED1 RAPGEF6 RNF7 PDE3A PPP4R2 DMAC1 KCNA2 RELCH DSCC1 SEPTIN14 KCTD16 SPINT2 MRRF ARHGAP28 HSF5 RUNX2 MAPRE2 ABCB7 OGN DHX36 CXCL14 RND3 ARNT STMN1 CXCL5 ELP2 PPP2R3C USP33 JAKMIP2 GNAI1 SRGAP2B HIVEP2 FBXO3 EDIL3 CIT CNPY1 DIDO1 SRPK2 TLCD5 PROX2 SMIM14 KCTD4 ENPP6 NAMPT MAP3K7 UACA CD8B RAP1GDS1 SPRR2B BNC2 SEMA5A STXBP5L ELAPOR1 NUDT3 ZNF649 ENY2 RAD23B EFNA5 AMOT PTGER3 MAP4 SLC16A10 ARSD MLLT3 CWC25 PCDH7 SMAD2 LHX9 FAM149B1 OGT PDE1C CTDSPL2 AGGF1 PDCD4 NLGN1 THSD7B RAB22A TMEM245 LOC102724200 WDR36 ARMC1 CLEC2B GNG11 RORA GCC2 ZNF143 CLEC4D FGB NRP1 CPM FREM2 ASB8 MECOM ERMN ZNF32 NRAS LNX1 PRRX1 VIP ATPAF1 HAPSTR1 SELENOI ZNRF3 MMP16 MEMO1 LCOR NKD1 WIZ ABI2 LATS1 COL6A6 SCN8A ENTPD1 ALPK1 DDR2 YAP1 RAB10 IL18R1 ZNF726 PBX3 MAT2A FKBP5 FASLG PPP2R5E PTCH1 ZNF81 DAZ2 TOMM40L MUCL1 MBD5 ARID5B NAB2 PTPRO ALOXE3 CD8A RYBP NCR3LG1 SH3GL2 TMOD2 ZNF664 RAD9B SLC9A7 ZNF136 MYO5C TMEM87B MRPL42 SVEP1 ADD3 ULK2 MACROH2A2 TOX3 DLGAP2 TSPYL5 RAD54B KDM2B ZPR1 SPINT4 SALL2 CD46 AP5M1 SMAD6 FAM171B KCNK10 ORC2 RFX7 SP6 CALM1 SLF2 ZBTB41 GTF2H2 ATG3 DGKH RNF217 TGFBRAP1 ZC3H14 SP1 GRIN2B MYLK4 SAMD11 KLLN TMEM184C SPART FGF14 FMNL3 HSDL2 CSRNP3 FMN1 AP1G1 BLTP3A KDM7A EIF2AK2 B3GALT5 CNTN3 SCGB1D2 ZDHHC6 CDC42SE2 KPNA3 PAX3 FAM227A SUV39H2 WDR19 GRAP2 PTBP3 TRIM52 FOXN3 STK4 ABCA12 PDE8A SIKE1 RALBP1 CREBZF TPBG SRSF1 SEMA3C RBM20 UTP11 SLC6A5 KLRD1 DMAC2L DPP10 RNF169 PPP1R8 CDK12 DDAH1 ZSCAN23 GOLGA6L6 TLR7 HIPK2 DHX40 SCML1 DEFA5 ANKRD34B MBLAC2 RLIM RIMS3 PPM1L ENKUR HMGCR DSCAM CSNK1G3 TBX3 TMEM41B TNFRSF9 TRMT61B CFAP263 ERFE EFCAB14 KCNK6 PAPOLB CCDC80 JPH4 BAG5 NKAIN3 SMARCAD1 STK26 PCDHGB4 LCE1E NAA25 TNFSF15 KPNA4 NMT1 TRDN ZNF532 MTF2 NKX3-1 YIPF1 SRD5A2 WDR26 LSM5 GTF3C4 RGL1 CBL INO80D PPM1A ZNF317 SLC16A7 ADAMDEC1 LASP1 MOSMO CDH4 PLD5 ACSS3 GBP2 CDH11 DCAF12L1 PTAR1 FLG GPC6 MARCHF6 SLC26A2 OTUD7A POLR2M AEBP2 TLCD4 TSC22D2 FAM90A26 RAB6C ENAH PURA QTMAN GSTA2 CPAP MED1 SMAD4 MCCC2 FBXW2 AHR KCNMB4 MECP2 EIF4E3 PEX26 CALHM5 LPP DNAJB14 HERC6 ASPA MARCHF1 RFX3 CCDC150 RAB21 DNAJC10 CDK14 SLC36A1 CNGA3 STAMBPL1 SCRG1 CIP2A LRRC7 BNIP2 ZMPSTE24 LMTK2 TMTC1 STT3A EIF2S3B BICRAL ZFTA CEBPG FAXC SPTLC3 ACTR3 SEPHS1 PIAS2 SPATA6 CHCHD5 PCMTD2 SAMD7 PSMB2 PAWR TRAPPC11 MED14 SMIM3 FGF7 JADE2 KCNMA1 NSD3 SLC5A3 NEXN FGF4 TGFB2 UQCRFS1 GRID1 GLYR1 NCEH1 CES5A TNFRSF19 STK39 ATF2 DNAI4 OSBP2 CREBRF ZNF10 FPR3 TMPRSS11B DYRK2 CAPZA2 NFAT5 PCYT1B ZNF483 SCN2A ZC3H13 EN2 WDR11 NDUFB2 USP46 ST8SIA6 EED DHTKD1 IFIT1 PAM ADAMTS9 HAUS6 RAD50 ZNF208 HEPH EPN1 FNTB RAB3B AGPAT5 LMO3 OSBP ARL4C SUPT5H CFAP47 GPR158 PLD2 TMEM182 SRGAP2C PCDH17 INPP4A GTF2A1 TXNL1 DERL1 CYBRD1 KHSRP CRB1 PTPN9 ZNF512 PLCL1 PALLD NUDCD3 CCDC50 BNC1 METTL8 GMFG FIG4 HIP1 EAPP DAZ3 TOR1AIP1 CDH6 OTUD4 KCNH5 GRM5 AKAP6 WDR3 RBMS1 EBF1 PPM1K PKHD1 CASP8 ICA1L GNA12 MFN1 STAM2 RPH3A TMEM68 TWSG1 PGR ADGRF1 PPP1R1C CYP4F11 TMPPE RASSF5 TMCC3 GSE1 EIF1B BAG2 NOTCH2NLC EFHC1 EIF2S2 CEP192 RPL38 FAM241A VSTM5 BMP3 PARP9 CTNNA3 GOLGA6L10 TLL1 VTI1A SRF THOC2 PIP4P2 PLXDC2 CALHM4 AHCYL2 SGCD MEF2A ANKRD42 MTPN DIAPH2 ASRGL1 MEX3C SINHCAF DCAF7 ZNF207 SGMS1 LCP2 SLC30A7 RTCA CTNNA2 GNG2 DNAJC24 TYRP1 GPR176 MS4A2 AAMP MRPL35 PTCHD1 SIAH2 PDE4D RAB12 ALG11 PRCP SLC4A10 CDC50A SLC44A1 APPL1 RASAL2 TOP1 ZBED4 PLEKHA3 TRIM24 KLHL6 EIF3A BMPR1B SLC8A1 PPCDC SUGT1 LRRTM4 NAV1 ZNF546 ABCB5 ATP7A ZNF430 ZDHHC21 LOX ERC2 ZKSCAN8 SLITRK5 LAMTOR3 RMC1 ARL15 STC2 ROBO2 PKNOX1 TMEM209 USF3 ZNF431 TMX4 SH3BGRL2 FAM9C ATP2B1 MON2 MYLK3 ADGRG2 HECW2 CD40LG CCDC141 CHIC1 DTX1 GABPA DIO2 RNF41 CBFB RAD18 RAB11FIP1 ZNF891 CD226 SEL1L ARK2C MCM9 POU2F3 FCHO2 SYT11 ARV1 CAMTA1 ORC4 CCDC38 SNRNP35 GABBR1 ABCG1 VGLL3 EPG5 RAB18 TOMM70 RFX5 SNX27 TSC22D1 STX11 SERPINB1 TBR1 RIMBP2 ACTR5 SERPINE1 SLC30A4 ZNF599 KCTD15 CD109 ERBB4 AGO1 CEP43 NPAS2 MTAP USP30 RASGEF1B MRPS33 TP53INP1 FTCDNL1 LYST MIOS STOM PLCG1 MTMR7 STX17 RIOK3 RTKN2 DOK6 BARX2 LRRK2 INA RAD54L2 TSGA10 PCDH18 GAREM1 ATG2B RFX1 YDJC SV2C ATG14 NYX PCDHA10 RPA1 PLD1 SUMO2 TIA1 PDPR AMOTL1 FAN1 MDGA2 STK17B RWDD4 BDNF GJA3 GK5 SPPL2A GRIK4 LEPROT SMURF2 POU3F2 UBE2J2 HYLS1 MB21D2 CEP85L SCAI GLP2R WDR31 PPFIA1 SMCO3 JCAD HOGA1 SRGAP1 TAF4 FZD1 WDR27 NPAS3 FRG2C TPTE NCKAP1 TMED10 IGF2BP3 CPSF7 MOB3B GDAP1 ZNF728 GARIN2 ITGB8 SYN2 SYT2 LCP1 SETD3 DNAJB1 GALP USP38 ACVR1C ZFHX3 DCUN1D4 PHF8 TSHZ1 RGP1 KIAA1549L ITPR2 SDR42E1 ANTXR2 GOLGB1 NSD1 FCHSD1 RXFP2 SH2D3C CELF2 CXCL1 BICC1 PAK3 PTBP2 RNF125 DPYS TRIM6 GABRA5 ARF6 CASP14 PRIMPOL FAM153A ALG14 SLC26A7 ZFP1 GRIA2 FSIP2 FAM217B FAM177A1 LPGAT1 RFX2 SAE1 CCDC85C PDE1A ARIH1 LYVE1 NCBP3 MIMS1 IDE FZD3 HLA-DQA2 ACOT9 TMEM67 XPO5 PURB TRAM2 ST8SIA3 SLC1A3 CXorf38 BCLAF3 REV1 DDX6 HNRNPH1 GPR65 GMNC MAP2 ZNF92 TRIM33 GLE1 NEGR1 TNRC6A THAP10 COX7A2L ZNF280B JAZF1 NDUFV2 C4orf33 HELB RNF121 LRIG2 PITPNC1 USP28 AMFR MUC7
Column: media-9.xlsx-GENE_all-Unnamed_95
Caption: the total 64 miRNAs identified, 50 had targets commonly predicted by all three software (**Supplementary Table 7**)

Genes (412): PPIP5K2 ZNF736 SLC5A3 ADAMTS9 FAM204A CSMD3 RAD51D UBE3A NAB1 MECP2 TRAM1 RBMS3 OLA1 CHURC1-FNTB GMDS BMP8A FARP1 USP33 EPHA4 NTAN1 CYBRD1 FCHO2 SNX14 FSD2 CELF2 CADM2 ACVR2A MUC15 CAPZA2 AAK1 JMY ITGB8 CXCL1 STX7 DDX4 TMEM50A CNTN4 CLGN PRKAB2 MTMR7 EED RFX1 LRIT2 RNF11 KLHL24 EDA2R SMIM12 ANKRD33B DSCC1 TRMT61B PHOX2B CPSF7 KANSL1 ACVR1B HAUS6 HIPK2 CYTL1 TMEM182 KIF1C DZANK1 XK FILIP1 MIER3 SREK1 WDR48 POLR2M CCR9 AEBP2 IRF2BP2 CHMP1B KCNJ1 RNF125 DYRK1A KLHL6 PCYT1A GPATCH2 RAP2C NPAS3 BICC1 DNAJB14 SRPX2 SNTB2 DNAJC10 CNTNAP2 HELZ RHOH RAB2A PRKAA2 PABIR2 CD8A GBE1 HMGCR DNAJC30 CTTNBP2NL SCNN1A DENND4C TSHZ2 ELF5 TNFRSF9 NR3C2 GLG1 RANBP3L KRTAP1-3 BDNF ARNT ABLIM1 ATP11C EIF1B GABPA L3MBTL3 SNX1 TMOD2 UBE2J2 FNTB CDH11 RGPD1 SMARCAD1 RCN1 TSC22D1 MAGI2 RBM19 HCN1 TXLNG MARK1 AZIN1 SH2D3C USP32 ZNF649 ODAD4 ADAMDEC1 DCAF7 LANCL2 CREB3L2 SH3BGRL2 HMGA2 SGMS1 ZNF681 GALNT16 MMP16 SPRR2B NNT SRD5A2 NSUN4 EFNA5 DZIP1 SINHCAF TMEM170B TRIL MXI1 PATJ GFRA1 AFG1L KDM6A ETV1 DNAI4 MIMS1 SCGB1D2 MAML2 USP44 MBNL1 G3BP1 MRPS33 CTNNA3 PPFIA1 LIN7C MCCC2 SMG1 GUCY1A2 ZBTB20 TRAPPC11 ZNF845 TM9SF2 SLC1A6 KCNMA1 RASAL2 PRSS16 NAA15 TMEM263 ANKRD42 CENATAC LMTK2 CA8 CIT ANTXR2 SERPINB7 KCTD1 NDFIP2 EBF1 SBNO1 MYLK4 EN2 UNC5D TDRD5 BCL9 STK17B FGF7 PPP2R5E PCDH7 FOXO1 HECW2 ATG3 DERL1 BCCIP FOXQ1 KIAA1549 HSF5 KDM4C CNTN3 TMEM74 STT3A PAPOLA SCUBE3 BCAR3 SERPINB1 BCL10 RELCH ATP8B1 ZNF460 PIP4P2 MIXL1 ZNF805 GOLGB1 MRM2 ELMO2 ETNK1 CXCL5 BMPR1B PLD1 RASSF5 CLIP1 ANAPC13 ZNF365 LSM8 METTL16 ZNF483 AMFR RGS7 COPB1 CCDC112 PHYH TRPC1 GFOD2 C1QTNF7 GGNBP2 KLHL2 SCGB1D4 DCAF5 YIPF1 TMPRSS11B AMOTL1 SCAI TMEM87B TYW2 NEXMIF EIF3H ZNF385B TOR1AIP2 ADGRG2 TERB2 MICB PDE3A YDJC ARV1 GLP2R MTMR4 MRPL35 FMN1 NTNG2 NLGN4Y CD1C UBL3 CNOT6L MED6 GCOM1 RAPH1 VEPH1 LATS1 SERPINB9 CREBZF SP1 PPP4R2 HYLS1 HYCC1 TMEM209 CIRSR KMT2A ACTR5 CA5B GABRB2 TMEM127 ZNF391 TRPS1 KRT24 PHC3 RIMBP2 CDKN1A LHFPL2 PTPN4 FBXO21 TENM1 LETM2 GMNC MCU MYLK SEPHS1 ARHGEF3 PPM1L CDH4 PAX3 BACH2 MECOM MMP7 PIK3R2 ZFP90 SRP19 ATP9A TMEM184C ABCB11 SLC12A6 STAMBP RSF1 KDM5A POU4F2 CELSR1 GNG2 WWC2 UACA WDR11 KCTD4 NAV1 SESN1 AGAP1 PPP1R17 SYNC CBL COL4A1 ZNF236 PRPF40A SEC23IP ARL4C ZNF37A TIPARP JAZF1 NCKAP5 ARSD DEK FGGY BNC2 SRCAP CHIC1 DGKE KIAA2013 EXOC5 ETFDH C6orf62 PARP9 SMIM21 WDR27 VSX1 STK26 SMAD6 ULK2 ZNF451 ITGA6 MED14 USP15 DENND1B SLC26A7 GPR176 ACER2 SEMA4D MESP2 ANKRD34B TRIO SEL1L SLC44A1 BAMBI PHF8 CXCL6 SRSF1 MBNL2 SP3 NAA25 METTL8 PLXDC2 TLK2 NTRK2 CXCL2 PPM1A CTF1 ANK1 SPRED2 DDC AP4B1 PAK2 CCDC82 POLR1F TOMM40L CEP164 C5orf15 KEAP1 SAMD11 GLYR1 GANC SUPT5H KCNK10 CPAP VTI1A LGI1 NLGN1 FAM193A TOR1AIP1
Column: media-9.xlsx-GENE_all-Unnamed_96
Caption: the total 64 miRNAs identified, 50 had targets commonly predicted by all three software (**Supplementary Table 7**)

Genes (345): MYO1F SALL3 ELMOD3 DTX4 FBN1 DAZAP2 DSC3 ESPL1 SLC16A2 IGDCC3 HOMER2 TTC16 KIFC2 FER1L5 PARP6 PTRH1 TMEM178B LIN28B STOX2 CARM1 NDST1 SMC1A RUFY3 RASL10B SNX6 CD86 CDK8 CASP3 VPS33A KIDINS220 FRMD4B YY1 TLL1 PLEKHG4 MBP GAS7 AGPAT3 KANK4 FRAS1 C6orf141 SLC48A1 DOK4 ZNF623 TTC19 TMBIM6 DNAH10 KCTD10 ASAP1 SLC30A9 SLC29A3 PRDM7 TTYH1 ARMC10 CHRNA7 USP6 LRRC17 PTCH1 MKKS NFIA GFOD2 SRL XRN1 LIN28A ZNF280B POLR2D ZFYVE26 PLCXD1 ZNF329 LPCAT3 BRAF ZFP90 LRRC23 CACNA2D1 POLR1B ELF4 ABCG4 PHLDB2 POTEC MIER1 VWA1 BEST2 NSMCE3 GNAT1 LIMD2 KIF6 GABRR1 FAM47E-STBD1 C8orf34 ZNF512B ACOX1 MDC1 SLC26A9 BCAP29 PRMT2IP HOXA1 STAT3 A1BG B3GNT5 TGOLN2 DUSP16 CCPG1 MACF1 HEBP2 ESR1 GAB2 CYP26C1 MKNK2 RTTN KCNV1 ACVRL1 IDE LOC122394732 ACOT9 ITPRID2 XKRX EGLN3 PLEKHM2 PGAP4 NR1H4 CENPP TMPRSS2 ONECUT2 KLF6 GPR137 GBGT1 TRANK1 LRRC28 PEX16 SAXO1 USP10 HMGA2 ACTG2 MED28 NEGR1 ZBTB26 FXN PSME4 ZFAND5 BRSK2 APBA1 CMTM6 B4GALT4 PHF21A MRS2 PXT1 IGDCC4 SPC24 LSM11 LDB3 FBXO32 NSMCE2 MTRES1 CANT1 FOXRED1 SEMA4C PCTP CALHM4 TAL2 ATP1B4 CD300E PLA2G3 CEP41 ROCK1 ATP2B3 ZNF766 KCTD16 TTC17 DIO3 ZBTB10 SCLY MBD2 PANK1 AP5M1 RPS6KB2 RIN1 TREH POU2F1 DGKZ BBX USP36 DLEC1 WDR37 MRPL45 GLI2 ZNF354A TIMM17B CEP250 XYLT2 ZNF268 ZNF577 DCAF15 L2HGDH ATP8B3 ING3 KPNA6 INTU ZNF264 SGCD MTCH1 MEIS3 CTIF KLHL13 SYNPO2 NDUFS1 ADAP2 IKBKE PLEKHA8 SMAD5 NLRC5 TFDP2 NRAS ABCC3 PARM1 DRGX IL11RA USP32 FBXO21 HEMK1 ERGIC2 CCR10 EEF2K TIMM10B PAQR3 ZNF273 PRR5-ARHGAP8 CD226 TMEM184B MTCL1 KCTD21 SLC35A3 PCDHA4 KLK6 KCNE3 GGA2 DGKE TPK1 PCDHGA1 DAPK1 IGF2BP2 SOCS7 TYRO3 ZGRF1 ZNF354B IFNAR1 PCYT1B RYR1 SRD5A3 LRRK1 ZNF275 PLCB1 TMIGD3 CD200R1 UNC13B ARHGAP28 ACSL6 PVR AKT2 ACVR1B PLS3 ABCA6 GGA3 KLF8 LOC400499 URGCP-MRPS24 DIAPH2 ARHGAP8 KCNK9 AKAP6 TSPAN18 ESRP2 COL5A2 RANBP17 REXO1 RDX FLNA ATG4B MED17 SYNE2 MIEF1 CHRFAM7A ALG3 GRHL3 PIAS2 MICALL2 ELOA2 CDC25A OPRM1 SLK NTN1 BEND4 ACP1 CHIA CYB561D1 MEIOC CNKSR3 NBEAL2 INTS6L RNF123 ZNF24 MBD6 CCL16 DENND1B NME4 XYLT1 DENND5B ABCC5 SLC35B4 RSKR SLC35D2 DYRK1A DPF2 ZFP36 PLA2G15 PDP2 ATOH7 GCNT3 GRPEL2 ERAP2 CDC34 DNAJB2 TAF8 PRDM5 ACTR10 PURG ARGFX TTL TMEM184A JAKMIP2 NOL4 TXLNA METTL14 MAP4K2 SLCO3A1 OBSCN CACNA1A GRIA3 TREML1 COL23A1 RGMA CRKL XKR4 CPSF1 STK24 AMACR PLA2R1
Column: media-9.xlsx-GENE_all-Ov_miRNA_EV_33
Caption: the total 64 miRNAs identified, 50 had targets commonly predicted by all three software (**Supplementary Table 7**)

Genes (667): CDK8 CRY2 HAND1 LYN NIPA1 TGDS MYO18B NRAS EEF2K MIDN ZNF354B MDM4 SLCO5A1 MGA CEP250 ABCG4 PDPR GPATCH8 POU2F1 AGO3 PRKAR2A ST8SIA1 SKIDA1 ARID3B LRRC20 CLDN12 IL6 TRIM67 GAS7 DICER1 NEDD4 B4GAT1 HOXC11 VSTM5 TMEM143 XKR4 GIPC1 SYT7 TTLL4 KLF8 C2CD4A TGFBR3 ADAMTS9 CASP14 DDN ATPAF1 KRT5 LMBR1L PSME4 IL6R SDK1 ALG3 MYORG TMOD2 PTCH1 SLAMF6 LIN28A ZNF70 FGF11 DPF2 FAR2 TEC COL1A2 CEP43 ALG8 ZNF583 DRC8 PLXND1 KCNE3 TRPM6 UGT3A1 SP8 AMOT MTF2 IGSF1 THRA GATM SNX16 CHST3 RIMOC1 NME6 RANBP2 ASAP1 MON2 HOMER1 PLAGL2 STARD13 ETNK1 TARBP2 AP1S1 CDC23 C8orf58 ZNF462 WNK4 HEMK1 CCL16 NXT2 CAPN6 RDX UTRN GRIA3 ITPRID2 PAK1 ZCCHC9 MTUS1 HOXD1 ZNF710 ARIH1 SBNO1 CYP19A1 TAF9B PLPP5 SLC6A1 BSDC1 INSL4 CCNF CAPRIN2 B3GNT7 IMPDH1 PPARGC1B ZNF268 DOLK DNAJA2 RASGRP1 PIWIL1 BZW1 ZFYVE26 TENT2 TMEM255A LPGAT1 KCTD21 RNF5 NDST3 PARD6B VCF1 SYT6 ZBTB10 TMEM135 PLEKHG7 NCBP3 FRMD5 CPD MAP3K2 SLC30A6 LYVE1 EEA1 ACVR1C RFX5 MRS2 PGAP2 DCX EIF4ENIF1 CNIH4 PCDHA4 VPS54 IFITM10 ICOS FMO2 HOOK1 POLR2D THOC2 TNFRSF1B PALD1 MED8 MAPK6 INTS6L TNFSF9 FBXL12 TMEM63C HELZ ACTG2 HABP4 HIC2 USP10 FOXP2 LOC102724159 XYLT1 ADRB1 GOLT1B KMT2D BTBD9 PDE12 SLF2 PXT1 BACH1 SLC38A2 TMPPE ANKRD39 PEX19 ZNF738 DIAPH2 CLP1 GCNT4 SNX25 SLC10A2 RPL14 NR6A1 SDR42E1 XRN1 CACFD1 RGS16 PBX3 CBX5 ETNK2 LORICRIN B3GALT5 MBD2 AIFM1 AP5M1 ADAP2 REV3L DLGAP4 SAMD12 FZD3 KATNBL1 RIOK3 AKAP6 MADCAM1 PLEKHA8 HIF3A KLHL31 POLE GDAP2 STRBP LRRC23 EDN1 ELP1 GALNT16 AGO2 AP2A1 ACVR1B ZNF10 LTN1 NKAPD1 CPEB2 RNF217 CNTRL SFMBT1 FNIP1 XKR8 FLRT2 SLC60A1 RPS6KB2 IGLON5 RFWD3 FNDC3A WNT9A SLC5A11 LBR ARID3A ADAMTS5 TAF5L CPA4 CUX1 GPR63 MTHFR NYNRIN ARHGEF15 ZNF880 WDR73 PTPRK HDAC9 CHUK PRDM11 IMPG2 LIN28B CYP4F2 RNF170 ERRFI1 RIF1 RMI2 DCAF6 PARS2 SLCO4C1 USP24 AHCTF1 ALPK1 SFSWAP ZNF341 KCTD2 VPS25 BEGAIN ATP2B2 SYT15B DDX19B CPM ADAMTS15 SRGAP3 CD200R1 DGUOK LIMD2 MEX3A GFOD2 ABT1 ZNF689 PRTG SRD5A3 ZNF577 ZCCHC3 RGS17 WBP1L ITK SOX6 BCAT1 PLEKHH1 PORCN SLC7A6 SEMA3F SIMC1 HDX MOSPD1 ACTB NHSL2 GPR61 NAP1L1 SIGLEC14 KPNA5 DPP4 KDM6A KCNK6 ABHD13 LRRC57 E2F2 KCNT1 LCORL GNG5 DAGLA TRANK1 OSMR XK TRIM71 FRAS1 ZNF774 BACE2 GGA3 SLC39A13 PLXNA4 REXO5 SKIL KHNYN ZNF814 IGF2BP1 USP38 BRWD3 LIPH TTC17 ARHGAP25 FGF13 STK39 KCTD16 SLC35D2 PEX26 ACER2 ADAMTS12 NLK SLC5A6 ONECUT2 GREB1L MC2R SMARCAD1 FZD4 PDZD9 ZNF516 VPS33A SLC4A4 XYLT2 MAP3K1 GDF6 POMT2 MGAT4A IDE LHFPL7 TPP1 CDV3 PDGFB PHLDB2 CNNM2 RNF123 COIL CHD7 RNMT ABL2 MAPK8 CDC14B PXDN TRMT10A PPP1R15B SPINT1 CTSC SNX27 DZIP1L PDE2A MSANTD7 TBKBP1 ITGA7 ULK3 IGDCC3 ANKRD49 RAMAC PLS3 CLCN5 SALL3 PTAFR STARD9 CCDC71L ZNF318 PTPRD WDR48 FGF4 COL27A1 TREML1 PGRMC1 FIGN ZNF322 SPRYD4 LINGO1 CCDC7 RNFT1 GALC STOX2 NAA30 MYCN GXYLT1 HSPB2 GHR IKBKE CAMK1 CDIN1 PCDH19 SOWAHA MIB1 GYG2 ODF2L SALL4 WDR37 CTPS2 LIMK2 CLOCK ERP29 SLC31A1 PARP16 LYPD6 PIEZO2 IGDCC4 TGFBR1 PSORS1C2 ARHGAP28 SLC20A1 YOD1 SIRPB2 KLHDC8B LGR4 LRRC17 FAF1 FRMD4B COL3A1 PTCHD4 ABCC8 SMC1A TTC31 SLC16A10 CD86 CNKSR3 RFX6 PARP6 SCAI DORIP1 RTKN PRPF38B KMT2E TLK1 PLCG2 TET3 TMEM65 PPP1R16B SCYL3 SLC25A27 ERO1A BTBD7 PDK1 SENP2 ARHGEF38 GPR26 SREK1 BEND4 FAM222B STK24 MDC1 PBX1 SALL1 CERCAM RAB11FIP4 UHRF2 PCDH9 ZNF200 LRIG2 MGAT4C AGBL1 FGD6 CNOT3 ABCC1 TMEM121B MSN COL4A6 MAP4K3 ZBTB37 DMD DCAF15 NKD1 PCDH15 SLC6A5 C3orf38 ZFYVE16 PPP4C MED28 CALHM4 DUSP22 HTR1E MXD1 CCNJ ACVR2A CRTAP AEN TRIM41 TAF5 GTF2I TTLL11 BCAM HIC1 DPH3 EIF4G2 RICTOR SEZ6 SLITRK5 SLC30A1 ARHGAP8 GPC4 TFEC C6orf141 SMAD2 PLCL1 FKTN THRSP SLC5A9 ATXN7L2 ZNF280B MASP1 TFCP2L1 ZNF644 UBN2 GOLGA7 NGF CDH8 USP12 SRL SMCHD1 HOXB1 NPIPB4 COL1A1 UBQLN4 BZW2 DTX2 ACTR10 ZSWIM5 ADRB2 NFAT5 UBXN8 PRR22 SMIM3 SLC30A7 ATP2B3 ADRB3 TSC1 SLC16A14 ACP6 PDSS1 TLL1 IL10 DCLRE1C ATP2B1 DDI2 MARS2 COXFA4 NUP155 MEIS3 GORAB ELF4 TMEM167A PRY2 HIF1AN ESPL1 MLLT10 TP53 PCBP4 SH3TC1 CDC34 ZBTB39 PLPP6 ZNF765 CEP135 KREMEN1 PLEKHG6 GALNT1 NEK9 ULK2 DCUN1D3 HMGA1 ETV3 SLK ASIC1 C9orf40 RBMS1 IL13 YY1 NRARP SCD RGS6 MYO18A ABCC5 GPCPD1 PCTP KLHDC3 SLC41A2 GSK3A ELK4 GPR157 ZNF248 CYP2R1 IRS2 YIPF3 PAPPA PRLR ZBTB26 PAPOLA KCTD17 TXLNG PCYOX1L PAG1 PCGF3 KIAA1958 ADGRL3 CRCT1 ZNF512B USP44 TNFAIP3 CPEB1 SMARCC1 PARP8 ARL4D FAXC ADAMTS8 SLC35B1 SLC22A23 ELAPOR1 ENTREP2 TTL HIP1 CTDSPL2 ZBTB8B CDC25A RBFOX2 FIRRM INTS2 CNOT2 DOK3 HOXA1 RSPO2
Column: media-9.xlsx-GENE_all-Unnamed_98
Caption: the total 64 miRNAs identified, 50 had targets commonly predicted by all three software (**Supplementary Table 7**)

Genes (533): RASGRP1 PBX1 OSBPL3 MXD1 ABL2 PLD3 HIC2 SEMA3F PRKAR2A THOC2 CBX5 C2 RFX6 TAF9B CADM2 RGS6 ZNF583 KCNQ4 KLF8 STARD9 MBD2 KIAA1958 KLF9 C19orf47 DDX31 DCAF15 RSPO2 FIGN PRLR TSEN34 KLHL31 ABCB9 ZNF516 GRAMD2B SLK LINGO1 AEN ADAMTS6 TSC22D2 GFM2 BIN3 EPHA4 CD164 CNTRL THRSP PLPP5 GATM ENTPD7 FZD4 RAB8B MIEF1 SLF2 GGA3 ZNF652 LRFN4 HOXA1 RBMS1 SLC20A1 INSR NGF TGFBR1 ZNF275 ASAP1 IMPG2 ELF4 FNIP1 USP32 KCNC2 GDF6 SLC60A1 BZW1 RGS16 PRDM5 SSH1 RBFOX2 HSPA14 NR6A1 TXLNA SENP2 SEMA4G PACS2 DCUN1D3 ATOSB EEF2K HAND1 INTS6L XK SRGAP1 SIGMAR1 GXYLT1 DCPH1 ZBP1 ADRB2 SOCS4 SCD MAP4K3 IRS2 KDM3A SDR42E1 EDN1 EIF2S2 CUX1 TSPEAR KCTD17 ZNF644 STK40 ARHGAP28 DPP6 TMED5 PDPR GABBR2 AGO4 TTL AHCTF1 ZNF322 SLC2A12 LIN28B CCNJ CCDC71L LIMD2 GNG5 FAM135A SYNCRIP PRKAA2 B4GAT1 GYG2 TMEM234 TRIB1 COL4A6 GCNT4 PPP2R2A NLRP2B E2F2 HIP1 AMER3 MAP3K2 CLDN16 MDM4 IGDCC3 SLC22A23 FNIP2 SCN4B PIK3IP1 CRTAM PCGF3 CEP135 CRCT1 ARRDC4 AMOT EOGT SLC31A2 TET3 CPA4 AP1S1 TSC1 HIF1AN COL27A1 SMC1A IQCB1 CEMIP2 DMP1 MAPK6 DORIP1 XKR8 SNX16 DVL3 SMARCAD1 PARD6B BSN MED8 PLXND1 UTY UTRN ZNF10 ZBTB8B APBB3 FGF11 DIP2A PLEKHG6 DPP3 CACNB4 MOB4 SALL3 TMC7 FMO4 POLR3D TMPRSS2 ZNF784 PEX11B GRID2IP PARP8 HMGA2 ACVR2A TTLL4 NPHP3 KIAA0930 SMARCC1 CPEB2 STARD13 MSANTD7 BEND4 PRRX1 STRBP GPR26 SMUG1 TRMT13 ARHGEF15 ZFYVE26 GJC1 LIMD1 IGF2BP1 SMIM3 FBXO45 FGD6 MARS2 GPATCH2 IGF1R E2F5 RAB11FIP4 POGLUT1 P4HA2 ARID3A DPH3 MAPK8 GAS7 PARPBP EIF4G2 ERO1A DICER1 HOXD1 B3GNT7 NKD1 SLC16A9 ATP2A2 TMEM65 PAPPA UGCG HTR1E PTPRD RMI2 SEMA4C LEPROTL1 MTDH C8orf58 ERVH48-1 SLC25A27 PLXNC1 USP24 SLC5A6 STARD3NL RANBP2 SUB1 RDX VCF1 ADAMTS15 ACER2 ZNF280B GTF2I AFF2 WNT9B GNPTAB DTX4 UHRF2 A1CF LPGAT1 PXDN COL3A1 SEC14L1 NEMP1 GOLT1B NRAS CDC25A RCN1 ADRB3 CLCN5 RICTOR POGZ MYRIP PLPP6 PEG10 STX3 CCND2 FZD3 DHX57 PARM1 AMMECR1L ARPP19 SCN11A DLST PNKD MIB1 ADRB1 ABT1 ARID3B SALL4 PLEKHH1 NYNRIN SDK1 ADAMTS8 IL13 ZNF697 TRIM67 GALNT15 ZCCHC9 USP38 TMEM167A IGF2BP3 KCTD21 FRMD4B PCDH19 LBR ARL5A PIGA IKZF2 EEA1 NIPAL4 CYP4F2 DDX19A CEP120 SLC10A7 SECISBP2L RBMS2 ZBTB39 ASPNAT ITGB3 LTN1 CLP1 XRN1 CLASP2 KCNJ11 FNDC3A PXT1 SUCLG2 ONECUT2 YOD1 PITPNM3 CCNT2 PGRMC1 ZBTB10 DUSP22 FBXO30 SLC38A9 MED28 DMD NHLRC3 HMGA1 STXBP5 RUFY3 AKAP6 MSR1 CPEB1 COL4A1 ATL2 MYCN PLEKHO1 C18orf21 HAS2 SLC25A24 CDKN1A PPARGC1B LRIG2 ZSWIM5 GDPD1 SLC25A18 E2F6 TXLNG VSNL1 MEF2C ABHD17C COIL RAB3GAP2 PLAGL2 PRTG PGM2L1 HECTD2 ABCC5 ACVR1C NME6 DUSP1 CD59 YPEL2 HDX PRSS22 MAP4K4 AMT MRS2 DTX2 BCAT1 CNOT6L PDE12 DNAAF9 PALM3 PCDH20 LIN28A FBXL12 DNA2 HOOK1 GALNT1 PPP1R16B LAMP2 DCUN1D2 CCR7 SESTD1 KATNAL1 COL4A2 TRIM71 PPP1R15B SCN5A KLHDC8B BEGAIN IFI44L FASLG NAP1L1 POLL CDV3 NOL4L KLHL6 GPCPD1 XYLT1 OSMR VIRMA SNX30 FOXP2 SPRYD4 ENTREP2 DDI2 ERCC6 LIPH GALNT2 RNF44 FAXC ZDHHC23 RNF20 ZNF689 SMAP1 NEK3 FNDC3B WDR37 PLA2G3 CCL7 TMEM121B EFHD2 CPEB3 CD200R1 HDLBP TBKBP1 TGFBR3 GRPEL2 SFMBT1 PBX2 ATP8B4 PLEKHA8 ZNF512B SIGLEC14 DLC1 CARNMT1 OPA3 RALB ANKRA2 ABHD14B MMS22L ESR2 FIGNL2 ERCC4 ACSL6 TRIM41 ARG2 CDC34 MASP1 LRIG3 TECPR2 RIMOC1 IGF2BP2 GALC IGF1 PTAFR ZBTB5 TRPM6 USP44 SRD5A3 PALD1 MEIS2 FRAS1 COL1A2 ACTA1 MAP3K9 MTUS1 ARHGEF38 SENP5 CLDN12 CERCAM MGAT4A SKIL TMPPE BACH1 NME4 STIMATE MAP3K1 LCORL PBX3 TMOD2 PRPF38B ARK2C TNFRSF1B COL5A2 SLC35D2 IL10 CASP3 SLC5A9 TNFSF9 VAV3 DDX19B PABIR1 CHD4 EDEM3 DDTL PDP2 SERF2 PRMT2IP BRWD3 NKAPD1 KIF21B DNAJA2 GAN SLC30A4 IGDCC4 LIPT2 HOXA9 AGAP1 DNAJC1 TRANK1 ZNF710 ELP1
Column: media-9.xlsx-GENE_all-Unnamed_99
Caption: the total 64 miRNAs identified, 50 had targets commonly predicted by all three software (**Supplementary Table 7**)

Paper: PMC10245807 (part 10 of 20)
